Paper: PMC11549163
Source: Rummagene, which extracts columns of genes from supplementary tables. Genes are given as human symbols even where the study used another organism, and not in the table's order.

Column: 10911_2024_9571_MOESM1_ESM.docx-4-Up-regulated_genes_in_GBC
Genes (55): PHGDH GPR160 ESRP1 KIF2C NT5E CENPF PNP CCNB1 FBN1 GRB7 UBE2C SLC39A6 SH2B3 UBE2T ZEB1 FLVCR2 EPCAM CDH3 MYBL2 CAV1 CLDN3 MPP1 NECTIN3 PLOD1 NDC80 ESR1 JUP EMP3 GRHL2 MYC F11R RRM2 CDC20 DDIT4 NDRG1 PGR PTEN RAB25 FGFR4 PTTG1 RRAGD GAL MELK NUF2 FABP5 FOXA1 KRT19 PIK3CA MKI67 MIA TYMS BCL2 GATA3 SLC16A3 CLDN4

Column: 10911_2024_9571_MOESM1_ESM.docx-4-Down-regulated_genes_in_GBC
Genes (42): ACTR3B CXXC5 TMEM45B P3H1 EGFR MAPT ESR1 MKI67 UBE2T RRAGD CDC6 CAV1 SLC39A6 MMP11 FOXA1 EMP3 FBN1 NDC80 FGFR4 CEP55 FOXC1 LHFPL6 EXO1 RAD17 ANLN SPINT1 ERBB2 BLVRA AXL MELK DDR1 ERBB3 CCNE1 CD24 PLOD1 VIM BAG1 KRT8 VAMP8 MDM2 SPINT2 MLPH
